Gene lists read by software from the paper's tables and supplementary files (Rummagene). Names were converted to human gene symbols, whatever the organism studied; row order is not kept.

Genes (5): CD3D CPQ CXCL1 VCAN VIM
Column: Table1.docx-5-variable

Genes (5): CLN8 CXCL1 CXCL12 ECSCR KDR
Column: Table1.docx-6-variable

Genes (5): ACAT2 KDR RGS1 TDO2 TUBB2A
Column: Table1.docx-7-variable

Genes (5): CLN8 CXCL12 FPR1 SERPINB9 TDO2
Column: Table1.docx-8-variable

Paper: PMC11810908
